Gene lists read by software from the paper's tables and supplementary files (Rummagene). Names were converted to human gene symbols, whatever the organism studied; row order is not kept.

Genes (140): ADAM8, ADCY7, ALOX5AP, AOAH, ARHGAP15, ARHGDIB, ARHGEF6, BCL2A1, BIN2, CASP1, CCDC69, CCL5, CCR7, CD2, CD247, CD27, CD300A, CD302, CD37, CD3D, CD48, CD52, CD53, CD69, CD74, CLEC2B, CLEC4A, CORO1A, CST7, CSTA, CTSS, CYBB, DOCK2, EMP3, EVI2B, FCER1G, FGL2, FGR, FLI1, FYB1, GBP1, GBP2, GIMAP4, GIMAP6, GLRX, GMFG, GMIP, GNLY, GPR65, GZMB, GZMH, GZMK, HCK, HCLS1, HLA-B, HLA-DMA, HLA-DPA1, HLA-DPB1, HLA-DRA, HLA-E, HLA-F, HLA-G, IFI30, IKZF1, IL10RA, IL18RAP, IL2RB, IL2RG, IL32, IL4R, IL7R, IRF8, ITGA4, ITGAL, ITGB2, ITK, KLRB1, KLRK1, LAIR1, LAPTM5, LCK, LGALS9, LILRB1, LILRB2, LPXN, LSP1, LST1, LTB, LY96, LYZ, MAFB, MFSD1, MICAL1, MNDA, MSN, MYO1F, NCF2, NCF4, NCKAP1L, NFKBIA, NKG7, P2RY14, PLEK, PRF1, PSTPIP1, PTGER2, PTGER4, PTPRC, PTPRCAP, PTPRE, PVRIG, RAB27A, RABGAP1L, RAC2, RASSF2, RGS1, RHOG, RHOH, RNASE6, S100A8, S100A9, SAMHD1, SELL, SELPLG, SH2B3, SLA, SRGN, TAP1, TCIRG1, TGFB1, TNFAIP3, TNFRSF1B, TPP1, TPST2, TRAF3IP3, TYROBP, VAV1, VNN2, WIPF1, ZAP70
Column: Table_2.xlsx-ImmuneScore-LCP2
Caption: score, and immunoinhibitor score, which were estimated using the ESTIMATE and ssGSEA algorithms ( **Supplemental Table 2**)  The predicted relative abundance of 22 types of immune cell estimated by CIRBERSORT  Click here for additional data file

Genes (48): BTNL2, CD27, CD274, CD276, CD28, CD40, CD40LG, CD48, CD70, CD80, CD86, CXCL12, CXCR4, ENTPD1, HHLA2, ICOS, ICOSLG, IL2RA, IL6, IL6R, KLRC1, KLRK1, LTA, MICA, MICB, NT5E, PDCD1LG2, PVR, RAET1E, STING1, TMIGD2, TNFRSF13B, TNFRSF13C, TNFRSF14, TNFRSF17, TNFRSF18, TNFRSF25, TNFRSF4, TNFRSF8, TNFRSF9, TNFSF13, TNFSF13B, TNFSF14, TNFSF15, TNFSF18, TNFSF4, TNFSF9, VSIR
Column: Table_2.xlsx-Immunostimulator-ULBP1

Genes (22): ADORA2A, BTLA, CD160, CD244, CD96, CSF1R, CTLA4, HAVCR2, IDO1, IL10, IL10RB, KDR, KIR2DL1, KIR2DL2, KIR2DL3, LAG3, LGALS9, NECTIN2, PDCD1, TGFB1, TGFBR1, TIGIT
Column: Table_2.xlsx-Immunoinhibitor-VTCN1

Genes (57): APBB1IP, ARHGAP9, BIRC3, BTK, BTN3A3, CALHM6, CASP1, CCL19, CCL5, CCR2, CD163, CD2, CD53, CD8A, CELF2, CIITA, CXCL13, CXCL9, CYFIP2, DOCK2, FCGR2B, FYN, GABBR1, GMFG, HLA-DMB, HLA-DOA, HLA-DPA1, HLA-DQA1, HLA-DRA, HLA-F, IDO1, IL10RA, IL27RA, IRF8, ISG20, KLHDC7B, LAPTM5, LCK, MEF2C, MMP9, NCKAP1L, NLRC5, P2RX5, PAX5, PIK3CD, PLA2G4C, PSMB9, RAC2, RASSF2, RFTN1, RGS1, SELL, SIGLEC10, SLAMF7, SP110, SYK, TRIM14
Column: Table_8.xlsx-61_genes-ALOX5
Caption: the immunopathogenesis and disease-specific immune infiltration pattern. As shown in Supplemental Figure 3 and **Supplemental Table 8**  The overlapped genes identified by the comparison with the original publication  Click here for additional data file

Genes (255): ACSL5, ADAMDEC1, ADCY7, AICDA, AIM2, AKAP7, ALDH5A1, ALPK2, APOBEC3G, ARAP2, ASPM, ATP2B1, BACH2, BANK1, BCL2, BCL2A1, BLNK, BMP2K, BRI3BP, BUB1B, C11orf21, C16orf54, C1orf162, C21orf91, C7, CARD16, CARD8, CCL20, CCR1, CCR6, CD1D, CD28, CD3D, CD69, CD84, CD93, CD96, CDC7, CENPE, CENPK, CHAC2, CHIC1, CHN1, CKS2, CLEC2B, CLEC4A, CLIC2, COMMD8, CPVL, CR1, CR2, CRLF3, CRTAM, CSF2RB, CSTA, CTSS, CYBB, CYRIB, CYSLTR1, CYTIP, DAPP1, DBF4, DCK, DCP2, DCPH1, DDX60, DOCK10, DOCK11, DOK3, ELK3, ELL3, EMB, EML6, ENPP2, EOMES, EPSTI1, ETS1, EVI2A, EVI2B, EZH2, F13A1, FANCD2, FAS, FBXO5, FCRL1, FCRL2, FCRL3, FCRL4, FGL2, FLI1, FRZB, GABRP, GAPT, GBP1, GBP5, GCH1, GIMAP2, GIMAP4, GIMAP6, GIMAP7, GIMAP8, GLCCI1, GLYR1, GPR137B, GPR171, GPR18, GPR183, GPR65, GZMA, GZMK, HACD4, HAUS1, HHEX, HPS3, HSD17B11, IFI16, IFIT2, IGDCC4, IKZF1, IL15, IL18, IL21R, IL33, IL7R, INPP4A, IRAG2, IRAK3, ITK, JAZF1, KBTBD8, KIF11, KLF12, KLRB1, KMO, KPNA2, LAMP3, LAX1, LBR, LEF1, LEPROTL1, LGALS2, LUM, LY86, LY96, LYN, LYSMD2, MAF, MCOLN2, MCUB, MICB, MNDA, MPEG1, MRC1, MS4A1, MS4A4A, MYB, MYBL1, NDC80, NELL2, NIBAN3, NLRC3, NPL, NUSAP1, OAS3, OSBPL3, P2RY13, P2RY14, P2RY8, PAG1, PAPSS2, PARP14, PBK, PCLAF, PDE10A, PIK3CG, PLA1A, PLA2G7, PLAC8, PLCG2, PLCL2, PLEKHG1, POSTN, PPP1R16B, PRDM1, PSIP1, PTGER4, PTPN22, PTPRC, PTTG1, RAB8B, RACGAP1, RAD51AP1, RALGPS2, RAPGEF6, RASGRP1, RCSD1, RGS13, RNASE6, RNFT1, RRM2, RTN1, RTP4, RUMY1, S1PR1, S1PR3, SAMD9, SAMD9L, SAMSN1, SEL1L3, SEMA4D, SERPINB9, SERPINE2, SFMBT2, SGTB, SH2D1A, SLC7A7, SNX10, SPATA13, SRGN, STAMBPL1, STAP1, STAT4, STK4, SWAP70, SYNE1, TAGAP, TARP, TBC1D9, TFEC, TIGIT, TLR7, TLR8, TMEM200A, TNFAIP8, TNFSF13B, TOP2A, TOX, TOX2, TRAF3, TRAF3IP3, TRAT1, TRERF1, TRIM59, TSPAN7, TYMS, UGCG, UHRF1, VCAM1, VNN2, WIPF1, ZDHHC20, ZEB2, ZNF101, ZNF267, ZWILCH
Column: Table_8.xlsx-258_genes-ABCB4

Genes (519): ABCB4, ABCB9, ACAP1, ACHE, ACP5, ADAM28, ADAMDEC1, ADAMTS3, ADGRE1, ADGRE2, ADGRE3, ADGRG3, ADRB2, AIF1, AIM2, ALOX15, ALOX5, AMPD1, ANGPT4, ANKRD55, APOBEC3A, APOBEC3G, APOL3, APOL6, AQP9, ARHGAP22, ARRB1, ASGR1, ASGR2, ATP8B4, AZU1, BACH2, BANK1, BARX2, BCL11B, BCL2A1, BCL7A, BEND5, BFSP1, BHLHE41, BIRC3, BLK, BMP2K, BPI, BRAF, BRSK2, BST1, BTNL8, C1orf54, C3AR1, C5AR1, C5AR2, CA8, CAMP, CASP5, CCDC102B, CCL1, CCL13, CCL14, CCL17, CCL18, CCL19, CCL20, CCL22, CCL23, CCL4, CCL5, CCL7, CCL8, CCND2, CCR10, CCR2, CCR3, CCR5, CCR6, CCR7, CD160, CD180, CD19, CD1A, CD1B, CD1C, CD1D, CD1E, CD2, CD209, CD22, CD244, CD247, CD27, CD28, CD300A, CD33, CD37, CD38, CD3D, CD3E, CD3G, CD4, CD40, CD40LG, CD5, CD6, CD68, CD69, CD7, CD70, CD72, CD79A, CD79B, CD80, CD86, CD8A, CD8B, CD96, CDA, CDC25A, CDH12, CDHR1, CDK6, CEACAM3, CEACAM8, CEMP1, CFP, CHI3L1, CHI3L2, CHST15, CHST7, CLC, CLEC10A, CLEC2D, CLEC4A, CLEC7A, CLIC2, CMA1, CMKLR2, COL8A2, COLQ, CPA3, CR2, CREB5, CRISP3, CRTAM, CRYBB1, CSF1, CSF2, CSF3R, CST7, CTLA4, CTSG, CTSW, CXCL10, CXCL11, CXCL13, CXCL3, CXCL5, CXCL9, CXCR1, CXCR2, CXCR5, CXCR6, CYP27A1, CYP27B1, DACH1, DAPK2, DCSTAMP, DEFA4, DENND5B, DEPDC5, DGKA, DHRS11, DHX58, DPEP2, DPP4, DSC1, DUSP2, EAF2, EBI3, EFNA5, EGR2, ELANE, EPB41, EPHA1, EPN2, ETS1, ETV3, FAM124B, FAM174B, FASLG, FBXL8, FCER1A, FCER2, FCGR2B, FCGR3B, FCMR, FCN1, FCRL2, FES, FFAR2, FLT3LG, FLVCR2, FOSB, FOXP3, FPR1, FPR2, FPR3, FRK, FRMD4A, FRMD8, FZD2, FZD3, GAL3ST4, GALR1, GASK1B, GFI1, GGT5, GIPR, GNG7, GNLY, GPC4, GPR171, GPR18, GPR183, GPR19, GPR25, GPR65, GRAP2, GSTT1, GYPE, GZMA, GZMB, GZMH, GZMK, GZMM, H2AC8, HAL, HCK, HDC, HESX1, HHEX, HIC1, HK3, HLA-DOB, HLA-DQA1, HNMT, HOXA1, HPGDS, HPSE, HRH1, HSPA6, HTR2B, ICA1, ICOS, IDO1, IFI44L, IFNA10, IFNG, IGSF6, IL12B, IL12RB2, IL17A, IL18R1, IL18RAP, IL1A, IL1B, IL21, IL26, IL2RA, IL2RB, IL3, IL33R, IL4, IL4R, IL5, IL5RA, IL7, IL7R, IL9, INKA2, IRAG2, IRF8, ITK, KCNA3, KCNG2, KIR2DL1, KIR2DL4, KIR2DS4, KIR3DL2, KIRREL1, KLRB1, KLRC3, KLRC4, KLRD1, KLRF1, KLRG1, KLRK1, KYNU, LAG3, LAIR2, LAMP3, LAT, LCK, LEF1, LHCGR, LILRA2, LILRA3, LILRA4, LILRB2, LIME1, LST1, LTA, LTB, LTC4S, LY86, LY9, MACF1, MAGEA11, MAK, MAN1A1, MANEA, MAP3K13, MAP4K1, MAP4K2, MAP9, MARCHF3, MARCO, MAST1, MBL2, MEFV, MEP1A, MGAM, MICAL3, MMP12, MMP25, MMP9, MNDA, MROH7, MS4A1, MS4A2, MS4A3, MS4A6A, MSC, MXD1, MYB, MZB1, NAALADL1, NCF2, NCOR2, NCR3, NFE2, NIPSNAP3B, NKG7, NLRP3, NMBR, NME8, NOD2, NOX3, NPAS1, NPIPB15, NPL, NR4A3, NTN3, NTRK1, ORC1, OSM, P2RX1, P2RX5, P2RY10, P2RY13, P2RY14, P2RY2, PADI4, PAQR5, PASK, PAX7, PBXIP1, PCDHA5, PDCD1, PDCD1LG2, PDE6C, PDK1, PGGHG, PGLYRP1, PIK3IP1, PKD2L2, PLA1A, PLA2G7, PLCH2, PLEKHF1, PLEKHG3, PMCH, PNOC, PPBP, PPFIBP1, PRF1, PRG2, PRR5L, PSG2, PTGDR, PTGER2, PTGIR, PTPRCAP, PTPRG, PVRIG, QPCT, RAB27B, RADX, RALGPS2, RASA3, RASGRP2, RASGRP3, RASSF4, RCAN3, REN, RENBP, REPS2, RGS1, RGS13, RIPOR2, RNASE2, RNASE6, RPL10L, RRP12, RRP9, RSAD2, RUBCNL, RYR1, S100A12, S1PR5, SAMSN1, SCN9A, SEC31B, SELL, SEPTIN5, SEPTIN8, SERGEF, SH2D1A, SIGLEC1, SIK1, SIRPG, SIT1, SKA1, SKAP1, SLAMF1, SLAMF8, SLC12A1, SLC12A8, SLC15A3, SLC2A6, SLC7A10, SLCO5A1, SMPD3, SMPDL3B, SOCS1, SP140, SPAG4, SPIB, SPOCK2, SSX1, ST3GAL6, ST6GALNAC4, ST8SIA1, STAP1, STEAP4, STXBP6, TBX21, TCF7, TCL1A, TEC, TEP1, TGM5, TLR2, TLR7, TLR8, TMEM156, TMEM255A, TNFAIP6, TNFRSF10C, TNFRSF11A, TNFRSF13B, TNFRSF17, TNFRSF4, TNFSF14, TNIP3, TOP6BL, TPSAB1, TRAF4, TRAT1, TREM1, TREM2, TREML2, TRIB2, TRPM4, TRPM6, TSHR, TTC38, TXK, TYR, UBASH3A, UGT1A8, UGT2B17, UPK3A, VILL, VNN1, VNN2, VPREB3, WNT5B, WNT7A, ZAP70, ZBP1, ZBTB10, ZBTB32, ZFP36L2, ZNF135, ZNF165, ZNF222, ZNF286A, ZNF324, ZNF442
Column: Table_1.xlsx-ref-Gene_symbol
Caption: CIBERSORT deconvolution algorithm (CIBERSORT R script v1.03) (14) based on the LM22 Signature (https://cibersort.stanford.edu/, **Supplemental Table 1**)  The LM22 reference employed in immune infiltration estimation  Click here for additional data file

Paper: PMC8079748
